Paper: PMC2881691
Gene lists read by software from the paper's tables and supplementary files (Rummagene). Names were converted to human gene symbols, whatever the organism studied; row order is not kept.

Column: v1.xml-Table_2-Unnamed_1
Genes (11): APOE, CFB, APOH, TTR, C3, AHSG, HSPG2, GC, APOC2, APCS, MBL2
